Paper: PMC10923810
Source: Rummagene, which extracts columns of genes from supplementary tables. Genes are given as human symbols even where the study used another organism, and not in the table's order.

Column: 41598_2024_Article_56036.nxml-Table_1-Gene_name
Genes (13): C16orf54, ANPEP, EIF3G, CRB3, MME, NT5E, IFITM3, AHSG, ALDH16A1, RANBP3L, ADH4, PRSS8, CEACAM1

Column: 41598_2024_Article_56036.nxml-Table_2-Gene_name
Genes (15): HSD17B12, RBM27, SDHB, ACOX2, WDR37, ACOX1, PHYKPL, TMX1, ATP5PD, ZNF638, FGR, CLDN3, CALML5, PRSS8, UQCRFS1
